Paper: PMC11482620
Gene lists read by software from the paper's tables and supplementary files (Rummagene). Names were converted to human gene symbols, whatever the organism studied; row order is not kept.

Column: cancers-16-03359.nxml-Table_1-HDAC
Genes (18): HDAC5 HDAC11 SIRT7 SIRT5 SIRT3 HDAC1 HDAC3 HDAC2 HDAC8 HDAC6 SIRT6 SIRT2 SIRT4 HDAC7 HDAC9 HDAC10 HDAC4 SIRT1
